Source: Rummagene, which extracts columns of genes from supplementary tables. Genes are given as human symbols even where the study used another organism, and not in the table's order.

Genes (45): CRIP1, MYL6, RGS10, DUSP1, LYZ, CCL4, METTL13, H4C3, NFKBIA, CEP78, GIMAP7, CD36, NR4A1, POU2F2, IRF1, SPON2, ANKRD49, GZMA, LTB, FGFBP2, TOMM7, S100A8, IL7R, CD52, SYNE1, TYMP, BEX2, NKG7, DUSP6, KLF6, HLA-C, GZMH, MS4A6A, TMSB4X, JUN, TSPYL2, GNLY, DNAJC8, S100A9, HCST, DUSP2, TIMP1, TNF, ALOX5AP, FOS
Column: 42003_2023_5669_MOESM6_ESM.xlsx-Figure_6-Figure_6e
Caption: (PE) and 15 normal pregnant women (NP). b UMAP plot shows the overview of **3**  Supplementary Data 3

Genes (167): EFHD2, GZMK, PF4, GP9, FCGR3A, MZB1, IL6ST, RORA, PRF1, JUNB, HLA-DQA1, HSP90B1, CCDC50, CD74, ANXA1, JUN, HMGB2, EEF1A1, NRGN, CRIP1, TUBB, HMGN2, LYAR, SPARC, CD8A, RPLP1, SEC11C, FYB1, SYNE2, SYNE1, CAVIN2, HLA-DQA2, HLA-DMB, TYROBP, RPLP2, PTGDS, SAMHD1, IL32, ADGRG1, AREG, ACRBP, EEF1G, JCHAIN, PRKAR2B, LEF1, LIMS1, CPVL, FCN1, CCL4, GNLY, TRABD2A, NPM1, MPEG1, HLA-DPA1, HLA-DRA, PBXIP1, SAT1, H2AC6, PLD4, FTL, GZMA, S100A10, TLN1, TPT1, S100A9, TXN, GAPDH, CD79A, PSAP, COTL1, IRF7, SOX4, ITGA2B, LILRA4, GNG11, CST3, NPC2, ZFP36L2, S100A8, LYZ, PCLAF, HLA-DPB1, H2AZ1, ITGB1, HLA-DQB1, TUBB1, GZMH, EEF1B2, LTB, RGS18, DEFA3, GP1BB, VCL, ACTB, TTN, SUB1, GPX1, MKI67, FGFBP2, PAG1, ITM2C, DUT, GSTK1, IGLL5, IFI30, PPBP, PIK3IP1, CCL5, HLA-DRB5, FCER1G, CLU, STMN1, EIF3E, CD37, KLRD1, IL7R, EZR, SMC4, SARAF, BANK1, F13A1, LST1, DUSP1, TCF7, ADAM28, TNFAIP3, KLRB1, TUBA1B, ALOX5AP, RGS1, SMCHD1, NCOR2, CXCR4, CAMP, PLAC8, PCNA, PPIA, PIK3R1, NKG7, CD2, GZMB, TCF4, CCR7, DEK, ARL4C, SPON2, ID2, BCL11A, PPIB, H4C3, LDHB, DUSP2, MS4A1, VIM, AIF1, CST7, HLA-DRB1, CTSS, TYMP, CCDC88A, HMGB1, IRF8, S100A4, AP3M2, PFN1, SRGN, TXNDC5
Column: 42003_2023_5669_MOESM5_ESM.xlsx-Supplemental_table_S2-Supplementary_Data_2_Top_20_differentially_expressed_genes_of_major_cell_types_related_to_Figure_1
Caption: Supplementary Data 2

Paper: PMC10770323
